Source: Rummagene, which extracts columns of genes from supplementary tables. Genes are given as human symbols even where the study used another organism, and not in the table's order.

Genes (7): ANO1, CFTR, FOXJ1, GAPDH, KRT5, MUC5AC, SCGB1A1
Column: 13287_2025_4737_MOESM1_ESM.xlsx-RT-qPCR_primer_list-Target_gene

Paper: PMC12538740
